Paper: PMC7483250
Gene lists read by software from the paper's tables and supplementary files (Rummagene). Names were converted to human gene symbols, whatever the organism studied; row order is not kept.

Column: NIHMS1565522-supplement-25.xlsx-eQTL_results_from_GTEx-Unnamed_1
Caption: Many of the GWS SNPs were known expression quantitative trait loci (eQTL) (**Table S11**)
Genes (49): ACTMAP, ADAMTS7, AXL, C19orf47, CEACAM21, CEACAM4, CHRNA3, CHRNA5, CHRNB4, COQ8B, CTSH, CYP2A13, CYP2A6, CYP2A7, CYP2B6, CYP2F1, EGLN2, ERICH4, FCGBP, HIPK4, HYKK, IREB2, ITPKC, LTBP4, MAP3K10, MIA, NUMBL, PLD3, PRX, PSMA4, PSMC4, RAB4B, RWDD3, SERTAD1, SERTAD3, SHKBP1, SNRPA, SPTBN4, TGFB1, TMEM91, TMPRSS11E, UGT2B15, UGT2B17, UGT2B28, UGT2B4, UGT2B7, ZNF546, ZNF780A, ZNF780B

Column: nihms-1565522.nxml--LOCATION
Genes (7): CHRNA5, CNN3, CYP2A6, SMARCA2, TENM2, TMPRSS11E, UGT2B10
